Gene lists read by software from the paper's tables and supplementary files (Rummagene). Names were converted to human gene symbols, whatever the organism studied; row order is not kept.

Genes (10): COL2A1, CREBBP, FGFR2, FGFR3, GDF5, GJA1, HBB, LBR, LMNA, ZMPSTE24
Column: 12859_2025_Article_6281.nxml-Table_5-Rank_1

Paper: PMC12551132
